Gene lists read by software from the paper's tables and supplementary files (Rummagene). Names were converted to human gene symbols, whatever the organism studied; row order is not kept.

Genes (18): CFL2 SLC7A5 ARL6IP5 ERGIC2 DUSP9 IL6ST SLC39A6 BTF3L4 ATP6V1F FZD6 GYG1 GOT2 ATP11C SDCBP TEX30 PPP1R14B TCEAL4 TMED5
Column: fonc-12-1025594.nxml--Gene_symbols
Caption: within the mRNA of all the 18 genes by searching the miRcode dataset ( **Table 1**)  The predicted binding sites of miR-194-5p were analyzed in the 18 potential target genes greatly downregulated by miR-194 using the miRcode online web toolARL6IP5ATP11CATP6V1FBTF3L4CFL2DUSP9ERGIC2FZD6GYG1IL6STPPP1R14BSDCBPSLC39A6GOT2SLC7A5TCEAL4TEX30TMED5

Paper: PMC9815773
